Paper: PMC2746883
Gene lists read by software from the paper's tables and supplementary files (Rummagene). Names were converted to human gene symbols, whatever the organism studied; row order is not kept.

Column: v1.xml-Table_2-Gene
Genes (6): BMP1, HK2, LOXL1, PHF21A, SERPINF1, SLIT3
